Paper: PMC7110646 (part 2 of 2)
Source: Rummagene, which extracts columns of genes from supplementary tables. Genes are given as human symbols even where the study used another organism, and not in the table's order.

Column: 12014_2020_9275_MOESM2_ESM.xlsx-S15-Gene_Symbol
Caption: Data analyses were performed using Proteome Discoverer **2**  Additional file 2. Raw mass spectrometry data output
Genes (235): ACTB, ACTC1, ACTN1, ACTR3, AGR2, AKR1A1, AKR1C3, ALB, ALDOA, ANG, ANXA1, ANXA11, ANXA2, ANXA3, ANXA4, ANXA5, ANXA6, APCS, APMAP, APOA1, ARF3, ARHGDIA, AZGP1, AZU1, BASP1, BPI, BPIFA2, BPIFB1, BST1, C3, C9, CA6, CAMP, CAT, CCL28, CCT4, CD59, CDH1, CDSN, CEACAM1, CEACAM5, CEACAM6, CEACAM8, CFB, CFL1, CHI3L1, CHID1, CLIC1, CLTC, CLU, COL1A2, CORO1A, CPNE1, CPNE3, CRISP3, CST1, CST2, CST4, CST5, CTSG, CYBB, DCD, DEFA4, DEFB1, DMBT1, DNAJC3, DSC1, DSG1, DSP, EEF1A1, EEF1G, EIF4A2, ELANE, ENO1, ENO4, EPX, EZR, FDCSP, FERMT3, FLG2, FLNA, FTL, FURIN, G6PD, GAPDH, GCA, GPRC5A, GREM2, GRN, GSR, H2AJ, H2BC11, H2BC18, HAPLN3, HBD, HK3, HLA-C, HMGB1, HNRNPA2B1, HNRNPK, HRNR, HSP90AA1, HSPB1, HTN1, HTRA1, ITGAM, ITGB2, JUP, KLK1, KLK11, KPRP, KRT1, KRT10, KRT13, KRT14, KRT15, KRT16, KRT17, KRT19, KRT2, KRT5, KRT6A, KRT7, KRT71, KRT77, KRT78, KRT8, KRT9, LAMP2, LCN2, LCP1, LDHA, LGALS3, LPO, LTF, LYPD2, LYZ, MBD2, MGP, MMP8, MMP9, MNDA, MPO, MUC5AC, MUC5B, MUC7, MYH9, MYO1F, NCF1, NCF2, NCF4, NUCB2, OLFM4, ORM1, P4HB, PDCD6, PFN1, PGD, PGK1, PGLYRP1, PI3, PIGR, PIP, PKM, PKP1, PLG, PMS1, PPIA, PPIB, PPP1CA, PRDX5, PRG2, PRKCD, PRR4, PRSS3, PRTN3, PSAP, PSCA, PTK2B, PTPN6, PYGL, RAB4B, RAB7A, RABGGTA, RAC2, RARRES1, RETN, RHOB, RNASE2, RNASE3, RNASE4, RNPEP, RPL30, RPL6, RPS13, RPS27A, RPS3, RPS4X, S100A11, S100A12, S100A4, S100A7, S100A8, S100A9, SAA1, SBSN, SERPINA1, SERPINA3, SERPINB1, SERPINB10, SERPINB12, SERPINB2, SERPINB6, SERPINC1, SERPING1, SFRP1, SLPI, SMR3A, SMR3B, STATH, STOM, SYPL1, TF, THBS1, TKT, TSPAN1, TTR, TUBA1A, TUBA4A, TUBB, TXN, VCL, VTN, YWHAZ, ZG16B

Column: 12014_2020_9275_MOESM2_ESM.xlsx-S16A-Gene_Symbol
Caption: Data analyses were performed using Proteome Discoverer **2**  Additional file 2. Raw mass spectrometry data output
Genes (128): ACTB, AHNAK, ALB, ALDOA, ANXA1, ANXA2, ANXA5, APOA1, APOE, APOH, ARG1, AZGP1, BPIFA2, BPIFB1, CA6, CASP14, CCL28, CCN1, CD44, CDH1, CDSN, CEACAM5, CLU, CST1, CST2, CST3, CST4, CST5, CTSD, CTSG, DEFA4, DEFB1, DMBT1, DSC1, DSG1, DSP, ECM1, EEF1A1, FDCSP, FGB, FGG, FLG2, FURIN, GAPDH, GGCT, H1-0, H1-3, H1-5, H2BC11, H2BC18, HBB, HBD, HMGB1, HRNR, HSP90AA1, HSPA8, HSPB1, HTN1, JUP, KLK1, KPLCE, KPRP, KRT1, KRT10, KRT13, KRT14, KRT16, KRT17, KRT19, KRT2, KRT3, KRT4, KRT5, KRT6A, KRT6B, KRT7, KRT71, KRT76, KRT77, KRT78, KRT79, KRT8, KRT9, LCN2, LMNA, LTF, LYZ, MGP, MPO, MUC2, MUC4, MUC5AC, MUC5B, MYH9, ORM1, ORM2, PGLYRP1, PIGR, PIP, PKM, PRSS1, PRSS3, PSCA, RETN, RNASE3, RNASE4, RPS27A, S100A11, S100A14, S100A8, S100A9, SERPINA3, SERPINB12, SERPINB3, SLPI, SMR3B, SPRR2G, STATH, SYPL1, TACSTD2, TGM1, THBS1, TSPAN1, TUBA1B, TXN, WFDC2, YWHAZ, ZG16B

Column: 12014_2020_9275_MOESM2_ESM.xlsx-S16B-Gene_Symbol
Caption: Data analyses were performed using Proteome Discoverer **2**  Additional file 2. Raw mass spectrometry data output
Genes (151): ACTB, AGRN, AHSG, ALB, ANXA1, ANXA2, ANXA3, ANXA5, APCS, APOA1, APOH, APP, AZGP1, AZU1, BPIFA2, BPIFB1, BST1, CA6, CASP14, CAT, CCL28, CCN1, CD44, CD55, CD59, CDH1, CDSN, CEACAM1, CEACAM5, CEACAM6, CEACAM8, CFH, CFP, CLU, CST1, CST2, CST3, CST4, CST5, CSTA, CTSG, CXCL1, CXCL6, CYCS, DEFB1, DMBT1, DSC1, DSC3, DSG1, DSP, EEF1A1, ELN, FLG2, FOLR1, FSTL1, FURIN, GAPDH, H1-3, H1-5, H2AZ1, H2BC11, H2BC18, HBB, HMGA1, HMGB1, HRNR, HSPA5, HSPA8, HSPB1, HTN1, HTN3, JUP, KLK1, KPLCE, KRT1, KRT10, KRT14, KRT15, KRT16, KRT17, KRT19, KRT2, KRT27, KRT4, KRT5, KRT6A, KRT6B, KRT71, KRT72, KRT78, KRT80, KRT9, LCN2, LGALS3BP, LTF, LYZ, MGP, MPO, MUC2, MUC4, MUC5AC, MUC5B, MUC7, MYH9, NUCB2, ORM1, ORM2, PDCD6, PFN1, PGLYRP1, PIGR, PIP, PIWIL2, PKM, PLG, PRDX1, PRR4, PRSS1, PRSS3, PRTN3, PSCA, RETN, RNASE3, RNASET2, RPS27A, S100A8, S100A9, SANBR, SBSN, SERPINA1, SERPINA3, SERPINB1, SERPINB12, SFRP1, SLPI, SMR3B, SOSTDC1, STATH, TCN1, TGM3, THBS1, THSD4, TIMP1, TIMP2, TSPAN1, TTR, TUBA1B, TXN, VTN, WFDC2, ZG16B

Column: 12014_2020_9275_MOESM2_ESM.xlsx-S16C-Gene_Symbol
Caption: Data analyses were performed using Proteome Discoverer **2**  Additional file 2. Raw mass spectrometry data output
Genes (157): ACTB, AHSG, ALB, AMBP, ANXA1, ANXA2, ANXA3, APOA1, APOH, APP, ARG1, AZGP1, AZU1, BPIFA2, BPIFB1, BST1, C3, CA6, CCL28, CCN1, CD44, CD55, CD59, CDH1, CDSN, CEACAM5, CEACAM6, CEACAM8, CFH, CFHR5, CFP, CLU, CRISP3, CST1, CST2, CST3, CST4, CST5, CTSG, CXCL10, CXCL6, DEFA4, DEFB1, DMBT1, DNER, DSC1, DSG1, DSP, EEF1A1, ELN, F2, FABP5, FBLN2, FBLN5, FDCSP, FGA, FLG2, FLNA, FOLR1, FURIN, GAPDH, GCA, GREM2, H1-3, H1-5, H2AZ1, H2BC11, H2BC18, HABP2, HBB, HP, HRNR, HSP90AA1, HSPB1, HTN1, HTRA1, ITGB2, JUP, KLK1, KLK11, KLK7, KRT1, KRT10, KRT14, KRT15, KRT16, KRT17, KRT2, KRT4, KRT5, KRT6A, KRT73, KRT78, KRT9, LAMP2, LCN2, LTF, LYZ, MANF, MDK, MGP, MPO, MUC2, MUC4, MUC5AC, MUC5B, MUC7, MYH9, NPM1, ORM1, PGLYRP1, PIGR, PIP, PKM, PKP1, PLG, PRKCSH, PRR4, PRSS1, PRSS3, PRTN3, PSAP, PSCA, QSOX1, RETN, RNASE2, RNASE3, RNASE4, RNASE6, RNASE7, RNASET2, RPS27A, S100A11, S100A12, S100A8, S100A9, SERPINA1, SERPINA3, SERPINB12, SFRP1, SLIT3, SLPI, SMR3B, STATH, THBS1, THSD4, TIMP1, TSPAN1, TTR, TUBA1B, TUBB3, TXN, USP34, VEGFC, VTN, WFDC2, ZG16B

Column: 12014_2020_9275_MOESM2_ESM.xlsx-S17-Gene_Symbol
Caption: Data analyses were performed using Proteome Discoverer **2**  Additional file 2. Raw mass spectrometry data output
Genes (169): A2M, ACTB, ACTN1, AHSG, ALB, AMBP, ANXA1, ANXA3, ANXA5, ANXA6, APCS, APOA1, ARHGDIA, ARHGDIB, ASAH1, ATP5F1A, ATP5F1B, AZGP1, AZU1, B2M, BPI, BPIFA2, BPIFB1, BPIFB2, BST1, C3, C4BPA, C6orf58, C9, CA1, CAMP, CAP1, CAPN1, CAT, CDA, CEACAM6, CEACAM8, CFB, CFL1, CHI3L1, CP, CREG1, CRISP3, CRP, CST1, CST2, CST4, CSTA, CTBS, CTSC, CTSD, CTSG, CTSS, DCD, DEFA4, DMBT1, DSP, EFHD2, ELANE, EPX, FGA, FGB, FGG, FLNA, FTL, GALNS, GAPDH, GGH, GM2A, GSR, GUSB, H2BC18, HBB, HBD, HP, HPX, HRG, HSPA5, HSPA9, ITGAM, ITIH1, JUP, KLK1, KRT1, KRT10, KRT14, KRT16, KRT17, KRT2, KRT31, KRT36, KRT5, KRT6A, KRT6B, KRT84, KRT9, LAMP2, LCN2, LCP1, LPO, LTF, LYZ, MGP, MMP8, MMP9, MNDA, MPO, MUC5B, MYH9, NPC2, NPM1, NUCB2, ORM1, ORM2, PGLYRP1, PIGR, PIK3CA, PIP, PKP1, PLBD1, PRCP, PRDX4, PRSS57, PRTN3, PSAP, PSCA, PYGL, RDX, RETN, RNASE3, RNASET2, RPS27A, S100A11, S100A12, S100A8, S100A9, S100P, SERPINA1, SERPINA3, SERPINA4, SERPINA5, SERPINA6, SERPINB1, SERPINB10, SERPINB2, SERPINB3, SERPINB4, SERPINB6, SERPINB8, SERPINC1, SERPIND1, SERPINF2, SERPING1, SERPINI1, SLPI, SMR3B, SOD2, STATH, STOM, TCN1, TF, THBS1, TKT, TPI1, TTR, TXN, VASP, VTN, ZG16B

Column: 12014_2020_9275_MOESM2_ESM.xlsx-S18-Gene_Symbol
Caption: Data analyses were performed using Proteome Discoverer **2**  Additional file 2. Raw mass spectrometry data output
Genes (313): A2M, ABHD14B, ACTB, ACTC1, ACTN1, ACTR2, AGR2, AHCY, AHSG, AKR1B10, AKR1C2, ALB, ALDOA, AMBP, ANXA1, ANXA11, ANXA2, ANXA3, ANXA4, ANXA5, ANXA6, AP1G1, APCS, APMAP, APOA1, APOA4, APOB, APOC1, APOC3, APOE, ARF3, ARHGDIA, ARHGDIB, ARPC1B, ARPC2, ARPC3, ASAH1, ATP5F1A, AZGP1, AZU1, B2M, BLVRB, BPI, BPIFA1, BPIFA2, BPIFB1, BST1, C3, C4BPA, C5, C6, C7, C8A, C8B, C8G, C9, CA1, CA2, CA6, CALR, CAMP, CANX, CAP1, CAT, CCL28, CD59, CDH1, CEACAM1, CEACAM6, CEACAM8, CFB, CFH, CFL1, CLCA4, CLIC1, CLTC, CLU, COL1A1, COL1A2, CORO1A, CP, CPB2, CPNE7, CRISP3, CST1, CST2, CST3, CST4, CST5, CSTB, CTSG, CYBB, CYRIB, DDX39B, DEFA4, DMBT1, DNAJC3, DSC1, DSG1, DSP, EEF1A1, EEF1G, EHD3, EIF4A2, ELANE, ENO1, EPX, EZR, F10, F2, FDCSP, FERMT3, FGA, FGB, FGG, FLG2, FOLH1, FTL, G6PD, GAPDH, GC, GCA, GLRX, GMFG, GPI, GREM2, GSN, GSTP1, GYG1, H2AZ1, H2BC11, H2BC18, HBB, HBD, HK3, HMGB1, HNRNPA2B1, HNRNPC, HNRNPK, HP, HPX, HRG, HRNR, HSP90AB1, HSP90B1, HSPA5, HSPA8, HSPB1, HTN1, HTRA1, IL6ST, IQGAP1, ITGAM, ITGB2, ITIH1, ITIH2, ITIH4, JUP, KLK1, KLK11, KPLCE, KRT1, KRT10, KRT13, KRT14, KRT16, KRT17, KRT19, KRT2, KRT4, KRT5, KRT6A, KRT7, KRT73, KRT8, KRT9, LAMP2, LCN2, LCP1, LGALS3, LGALS3BP, LMNA, LPO, LTA4H, LTF, LYZ, MACROH2A1, MGP, MIF, MMP8, MMP9, MNDA, MPO, MSN, MUC2, MUC5AC, MUC5B, MYH9, NACA, NAMPT, NCF1, NCF2, NCF4, NPM1, NSF, ORM1, P4HB, PAFAH1B3, PDCD6, PFKL, PFN1, PGD, PGK1, PGLYRP1, PIGR, PIP, PKM, PKP1, PLAT, PLBD1, PLG, PON1, PPIA, PPIB, PPIC, PPP1CA, PRDX1, PRDX2, PRDX4, PRDX5, PRDX6, PRG2, PRSS1, PRSS3, PRTN3, PSAP, PSCA, PSMB1, PSME1, PYGL, PYHIN1, QSOX1, RAB11B, RAB15, RAB27A, RAB2B, RAB5C, RAB7A, RAC2, RETN, RHOB, RNASE2, RNASE3, RNPEP, RPL30, RPL4, RPL6, RPL7A, RPLP0, RPLP1, RPS10, RPS24, RPS27A, RPS4X, RPS7, S100A11, S100A12, S100A7, S100A8, S100A9, S100P, SAA1, SBSN, SERPINA1, SERPINA3, SERPINB1, SERPINB10, SERPINB2, SERPINB3, SERPINB4, SERPINB6, SERPINC1, SERPIND1, SERPINF2, SERPING1, SFRP1, SLPI, SMR3B, SRSF3, STATH, STOM, SYPL1, TAGLN2, TALDO1, TCN1, TF, THBS1, TIMP1, TKT, TRANK1, TSPAN1, TTR, TUBA1A, TUBB, TUBB4B, TXN, VAT1, VIM, VTN, WDR1, YWHAQ, YWHAZ, ZG16B

Column: 12014_2020_9275_MOESM2_ESM.xlsx-S19-Gene_Symbol
Caption: Data analyses were performed using Proteome Discoverer **2**  Additional file 2. Raw mass spectrometry data output
Genes (139): A2M, ACTB, AGA, AHSG, ALB, ALDOA, AMBP, ANXA1, ANXA2, APOA1, APOA2, APOC3, APOH, AZGP1, AZU1, BASP1, BAZ2A, BPI, C3, C9, CA1, CA2, CA6, CAMP, CAT, CD44, CEACAM6, CEACAM8, CFB, CFL1, CLU, CRISP3, CST4, CSTA, CTSG, CYCS, DEFA4, DMBT1, DSG1, DSP, ELANE, F2, FGA, FGB, FGG, FLNA, GAPDH, GC, GNS, GRN, H1-3, H1-5, H2AZ1, H2BC11, H2BC18, HBB, HBD, HP, HPX, HRG, HRNR, HSPA8, HSPB1, JUP, KLK1, KNG1, KRT1, KRT10, KRT14, KRT16, KRT17, KRT19, KRT2, KRT4, KRT5, KRT6A, KRT6B, KRT73, KRT9, LCN2, LTF, LYZ, MANF, MGP, MPO, MUC5AC, MUC5B, MYH9, MZB1, NPC2, NPM1, ORM1, ORM2, PF4, PGLYRP1, PI3, PIGR, PIP, PLG, PRDX2, PRG2, PRTN3, PSAP, PSCA, RETN, RNASE2, RNASE3, RNASET2, RPL3, RPLP2, RPS27A, S100A11, S100A12, S100A4, S100A7, S100A8, S100A9, S100P, SERPINA1, SERPINA3, SERPINB1, SERPINB10, SERPINB2, SERPINB3, SERPINB4, SERPINB6, SERPINC1, SERPINF2, SERPING1, SLPI, SMR3B, TF, THBS1, TIMP1, TTR, TXN, VASP, VTN, ZG16B

Column: 12014_2020_9275_MOESM2_ESM.xlsx-S20A-Gene_Symbol
Caption: Data analyses were performed using Proteome Discoverer **2**  Additional file 2. Raw mass spectrometry data output
Genes (232): A2M, ACTB, ACTC1, ACTN1, AHSG, ALB, ALDOA, ANXA1, ANXA11, ANXA2, ANXA3, ANXA4, ANXA5, ANXA6, APCS, APMAP, APOA1, ARF3, ARHGDIA, ARHGDIB, ARPC2, ASAH1, ATP5F1A, ATP5F1B, AZGP1, AZU1, BASP1, BLMH, BPI, BPIFA1, BPIFA2, BPIFB1, BST1, C3, C9, CA6, CAMP, CAP1, CAPN1, CAT, CCL28, CDA, CDC42, CDH1, CDSN, CEACAM6, CEACAM8, CFL1, CHI3L1, CLIC1, COL1A2, CORO1A, CP, CREG1, CRISP3, CRP, CS, CST1, CST2, CST4, CST5, CTSG, CTSS, CYBB, DEFA4, DMBT1, DSC1, DSG1, DSP, EEF1A1, ELANE, ENO1, EPX, FDCSP, FGB, FGG, FLG2, FLNA, FTL, G6PD, GAPDH, GCA, GGH, GNAI2, GNB1, GREM2, GSN, GSR, GSTP1, H2BC11, H2BC18, HBB, HP, HPX, HSP90AA1, HSP90B1, HSPA5, HSPA8, HSPB1, HTRA1, ITGAM, ITGB2, JUP, KLK1, KRT1, KRT10, KRT13, KRT14, KRT16, KRT17, KRT19, KRT2, KRT4, KRT5, KRT6A, KRT7, KRT73, KRT77, KRT78, KRT8, KRT9, LAMP2, LCN2, LCP1, LDHA, LGALS3BP, LPO, LTF, LYZ, MDH2, MGP, MMP8, MMP9, MNDA, MPO, MSN, MUC5AC, MYH9, NAMPT, NCF1, NCF4, NCSTN, NPM1, NUCB2, ORM1, ORM2, P4HB, PADI2, PDCD6, PFN1, PGD, PGK1, PGLYRP1, PIGR, PIP, PKM, PKP1, PLBD1, PLEK, PLG, PPIA, PPIB, PPP1CA, PRDX5, PRG2, PRSS3, PRTN3, PSAP, PSCA, PSMA3, PSMA5, PSMA6, PSMA8, PSMB1, PSMB10, PSMB3, PTPRC, PYGL, PYHIN1, QSOX1, RAB11B, RAB7A, RAC2, RETN, RHOB, RNASE2, RNASE3, RNASET2, RPS27A, S100A11, S100A12, S100A4, S100A8, S100A9, S100P, SERPINA1, SERPINA3, SERPINB1, SERPINB10, SERPINB2, SERPINB3, SERPINB4, SERPINB6, SERPINB8, SERPINC1, SERPINF2, SERPING1, SLC2A14, SLPI, SMR3A, SMR3B, SOD2, STATH, STOM, SYPL1, TALDO1, TF, THBS1, TKT, TPI1, TSPAN1, TTR, TUBA1B, TUBB4B, TXN, VASP, VAT1, VIM, VTN, WDR1, YWHAZ, ZG16B

Column: 12014_2020_9275_MOESM2_ESM.xlsx-S20B-Gene_Symbol
Caption: Data analyses were performed using Proteome Discoverer **2**  Additional file 2. Raw mass spectrometry data output
Genes (163): A2M, ACTB, ACTC1, ACTN1, AHSG, ALB, ANXA1, ANXA11, ANXA2, ANXA3, ANXA4, ANXA5, ANXA6, APCS, ARG1, ATP5F1B, AZGP1, AZU1, BASP1, BPI, BPIFA2, BPIFB1, BST1, C3, C4BPA, C6orf58, C9, CA6, CAMP, CASP14, CAT, CCL28, CDA, CEACAM1, CEACAM6, CEACAM8, CFL1, CHI3L1, CP, CREG1, CST1, CST2, CST4, CSTA, CTSG, CYBB, DCD, DEFA4, DMBT1, DSC1, DSG1, DSP, EEF1A1, ELANE, ENO1, EPX, FDCSP, FGA, FLG2, FLNA, FTH1, FTL, GAPDH, GGH, GRN, H2BC11, H2BC18, HBB, HP, HPX, HRNR, HSP90AA1, HSPA5, ITGAM, JUP, KLK1, KRT1, KRT10, KRT13, KRT14, KRT16, KRT17, KRT19, KRT2, KRT27, KRT4, KRT5, KRT6A, KRT6B, KRT71, KRT78, KRT9, LAMP2, LCN2, LCP1, LGALS3BP, LPO, LTF, LYZ, MGP, MMP8, MNDA, MPO, MSN, MYH9, NCSTN, NPM1, NUCB2, ORM1, PFN1, PGD, PGLYRP1, PIGR, PIP, PKM, PLBD1, PLEK, PPIB, PRG2, PRSS1, PRSS3, PRTN3, PSAP, PSCA, PSMA6, PSMA8, PYGL, RAB11B, RETN, RNASE2, RNASE3, RPS27A, S100A11, S100A12, S100A7, S100A8, S100A9, SERPINA1, SERPINA3, SERPINB1, SERPINB10, SERPINB2, SERPINB3, SERPINC1, SERPINF2, SERPING1, SLPI, SMR3B, SOD2, STATH, STOM, SYPL1, TF, TKT, TTR, TUBA1B, TUBB4B, TXN, VASP, VIM, VTN, YWHAZ, ZG16B

Column: 12014_2020_9275_MOESM2_ESM.xlsx-S21A-Gene_Symbol
Caption: Data analyses were performed using Proteome Discoverer **2**  Additional file 2. Raw mass spectrometry data output
Genes (146): ACTB, AHSG, ALB, ANG, ANXA1, ANXA2, ANXA3, APOA1, APOA4, APOH, ARG1, ASAH1, AZGP1, AZU1, BPI, BPIFA2, BPIFB1, C3, CA6, CASP14, CAT, CCL28, CD59, CDH1, CDSN, CEACAM5, CEACAM6, CEACAM8, CFH, CFL1, CFP, CLU, CRISP3, CST1, CST2, CST3, CST4, CST5, CSTA, CTSG, DCD, DEFA4, DEFB1, DMBT1, DSC1, DSC3, DSG1, DSP, ECM1, EEF1A1, ELANE, ENO1, F2, FABP5, FLG2, FURIN, GAPDH, GC, GSTP1, H2AZ1, H2BC11, H2BC18, HBB, HBD, HMGB1, HMGB2, HRNR, HSP90AA1, HSPA6, HSPB1, HTN1, ITGAM, ITGB2, JUP, KLK1, KLK11, KLK7, KPLCE, KPRP, KRT1, KRT10, KRT13, KRT14, KRT16, KRT17, KRT2, KRT27, KRT4, KRT5, KRT6A, KRT6B, KRT71, KRT78, KRT9, LCN2, LCP1, LTF, LYZ, MGP, MPO, MUC5B, MYH9, NACA, NPM1, ORM1, PFN1, PGLYRP1, PIGR, PIP, PKM, PKP1, PPIB, PRDX1, PRSS1, PRSS3, PRTN3, PSCA, PSMB1, RETN, RNASE2, RNASE3, RNASE4, RPS27A, S100A11, S100A12, S100A8, S100A9, SBSN, SERPINA1, SERPINA3, SERPINB1, SERPINB12, SFRP1, SLPI, SMR3B, STATH, TGM3, THBS1, TIMP1, TUBA1B, TUBB3, TXN, VTN, WFDC2, YWHAZ, ZG16B

Column: 12014_2020_9275_MOESM2_ESM.xlsx-S21B-Gene_Symbol
Caption: Data analyses were performed using Proteome Discoverer **2**  Additional file 2. Raw mass spectrometry data output
Genes (93): ACTB, ALB, ANXA1, ANXA2, ARG1, AZGP1, BPIFA2, CA6, CASP14, CAT, CCL28, CDH1, CDSN, CEACAM6, CLU, CST1, CST2, CST4, CST5, CTSG, DCD, DEFA4, DMBT1, DSC1, DSC3, DSG1, DSP, ECM1, EEF1A1, FABP5, FLG2, FURIN, GAPDH, GGCT, H2AJ, H2BC18, HBD, HRNR, HSP90AA1, HSPA8, HSPB1, HTN1, HTRA1, JUP, KLK1, KRT1, KRT10, KRT14, KRT16, KRT17, KRT2, KRT27, KRT5, KRT6A, KRT6B, KRT71, KRT78, KRT9, LTF, LYZ, MGP, MPO, PFN1, PIGR, PIP, PKP1, PPIB, PRSS1, PRSS3, PRTN3, PSCA, RETN, RNASE3, RNASE4, RPS27A, S100A12, S100A14, S100A8, S100A9, SBSN, SCGB1D2, SERPINA1, SERPINB12, SLPI, SMR3B, STATH, TGM3, THBS1, TUBA1B, TUBB3, TXN, XPNPEP3, ZG16B

Column: 12014_2020_9275_MOESM2_ESM.xlsx-S22-Gene_Symbol
Caption: Data analyses were performed using Proteome Discoverer **2**  Additional file 2. Raw mass spectrometry data output
Genes (158): A2M, ACTB, AGA, AHSG, ALB, ANXA1, ANXA2, ANXA3, ANXA5, APCS, APOA1, APOA4, APOB, APOC3, ASAH1, AZGP1, AZU1, BASP1, BPI, BPIFA2, BPIFB1, BST1, C12orf56, C3, C4BPA, C6orf58, C9, CA6, CAMP, CAT, CCL28, CEACAM1, CEACAM5, CEACAM6, CEACAM8, CFL1, CLU, COL1A1, CP, CRISP3, CST1, CST2, CST4, CST5, CTSG, DEFA4, DMBT1, DSG1, ELANE, ENO1, EPX, FDCSP, FGA, FGB, FGG, FLG2, FLNA, FTL, GAPDH, GC, GNS, GRN, H2AJ, H2BC18, HBB, HBD, HP, HPX, HRG, ITGAM, ITGB2, ITIH4, JUP, KLK1, KRT1, KRT10, KRT13, KRT14, KRT16, KRT17, KRT19, KRT2, KRT5, KRT6A, KRT71, KRT8, KRT9, LAMP2, LCN2, LCP1, LGALS3BP, LPO, LTF, LYZ, MGP, MMP9, MPO, MUC2, MUC5AC, MUC5B, MYH9, NAMPT, NPC2, NPM1, ORM1, ORM2, PFN1, PGLYRP1, PIGR, PIP, PKM, PLBD1, PLG, PRDX1, PRG2, PRSS1, PRSS3, PRTN3, PSAP, PSCA, PYHIN1, RETN, RNASE2, RNASE3, RNASET2, RPS27A, RPS6KA5, S100A11, S100A12, S100A8, S100A9, S100P, SBSN, SERPINA1, SERPINA3, SERPINB1, SERPINB10, SERPINB3, SERPINC1, SERPIND1, SERPINF2, SERPING1, SLPI, SMR3B, STATH, STOM, SUB1, SYPL1, TF, TIMP1, TKT, TSPAN1, TTR, TXN, VCL, VTN, WFDC2, ZG16B

Column: 12014_2020_9275_MOESM2_ESM.xlsx-S23B-Gene_Symbol
Caption: Data analyses were performed using Proteome Discoverer **2**  Additional file 2. Raw mass spectrometry data output
Genes (141): A2M, ACTB, ACTN1, AGA, ALB, AMBP, ANXA1, ANXA3, APCS, APOA1, ARF3, ASAH1, ATP5F1B, AZGP1, AZU1, BPI, BPIFA2, BPIFB1, BST1, C3, C4BPA, C9, CA6, CAMP, CAPN1, CAPNS1, CAT, CDH1, CEACAM6, CFB, CFL1, COTL1, CP, CPNE7, CRISP3, CST1, CST2, CST4, CST5, CTSG, CTSS, DEFA4, DMBT1, EEF1A1, ELANE, ENO1, EPX, FDCSP, FGA, FGB, FGG, FLNA, FOLR3, GAPDH, GC, GPI, GREM2, GSN, H2AJ, H2BC18, HBB, HP, HPX, HRG, HSPA6, HSPA9, HSPB1, ITIH1, ITIH4, JUP, KLK1, KLK11, KRT1, KRT10, KRT14, KRT2, KRT5, KRT6B, KRT9, LCN2, LCP1, LGALS3BP, LOXHD1, LPO, LTF, LYZ, MGP, MIF, MMP8, MPO, NPM1, NUCB2, ORM1, PFN1, PGD, PGLYRP1, PIGR, PIP, PLBD1, PLTP, PRG2, PRSS57, PRTN3, PSAP, PSCA, QPCT, RDX, RETN, RNASE2, RNASE3, RNASET2, RPS10, RPS27A, S100A11, S100A12, S100A8, S100A9, S100P, SERPINA1, SERPINA4, SERPINB1, SERPINB10, SERPINB2, SERPINB3, SERPINC1, SERPIND1, SERPINF2, SERPING1, SFRP1, SLPI, SMR3B, STATH, STOM, TF, THBS1, TIMP1, TKT, TTR, TUBB4B, VTN, ZG16B

Column: 12014_2020_9275_MOESM2_ESM.xlsx-S24-Gene_Symbol
Caption: Data analyses were performed using Proteome Discoverer **2**  Additional file 2. Raw mass spectrometry data output
Genes (159): A2M, ACTB, ACTN1, AGA, AHSG, ALB, AMBP, ANXA1, APCS, APOA1, APOD, APOH, APP, AZGP1, AZU1, B2M, BASP1, BPI, BPIFA2, BPIFB1, BST1, C3, C4BPA, C6, C8A, C9, CA6, CAMP, CCL28, CD59, CD5L, CEACAM1, CEACAM6, CEACAM8, CFB, CFH, CFL1, CLU, CORO1A, CP, CPNE7, CRISP3, CST1, CST2, CST4, CST5, CTSG, DEFA4, DEFB1, DMBT1, DSC1, DSP, ELANE, ENO1, EPX, F2, FBLN1, FDCSP, FGA, FGB, FGG, FLNA, FN1, FTL, GAPDH, GC, GPI, GREM2, GSN, H2AJ, H2BC18, HABP2, HBB, HBD, HP, HRG, HSPA8, ITGAM, ITIH1, ITIH3, ITIH4, JUP, KLK1, KLK11, KRT1, KRT10, KRT14, KRT16, KRT17, KRT2, KRT5, KRT6A, KRT9, LCN2, LCP1, LGALS3BP, LPO, LTF, LUM, LYZ, MGP, MPO, MUC5B, MYH9, NPC2, NUCB2, OLFM4, ORM1, PFN1, PGLYRP1, PIGR, PIP, PKM, PLAT, PLG, PLTP, PPIB, PRDX4, PRG2, PRG3, PRTN3, PSAP, PSCA, PZP, RDX, RETN, RNASE2, RNASE3, RNASE4, RPS27A, S100A11, S100A12, S100A6, S100A7, S100A8, S100A9, S100P, SERPINA1, SERPINA3, SERPINB1, SERPINB10, SERPINB3, SERPINC1, SERPIND1, SERPINF2, SERPING1, SFRP1, SLPI, SMR3B, STATH, STOM, TFF1, THBS1, TKT, TTR, TUBB4B, VCL, VTN, ZG16B

Column: 12014_2020_9275_MOESM2_ESM.xlsx-Max-Bone-Gene_Symbol
Caption: Data analyses were performed using Proteome Discoverer **2**  Additional file 2. Raw mass spectrometry data output
Genes (171): A2M, ACTB, ACTN1, AGR2, AHSG, ALB, ANXA1, ANXA2, ANXA5, APCS, APOA1, ARF3, ARHGAP31, ATM, AZGP1, AZU1, BGN, BPIFA2, BST1, C3, C4BPA, CA6, CAMP, CAT, CCL28, CD70, CEACAM1, CEACAM5, CEACAM6, CEACAM8, CFL1, CLEC11A, CLEC3B, COL11A2, COL12A1, COL1A1, COL1A2, COL21A1, COL3A1, COL5A1, CP, CST1, CST4, CTSG, DCN, DMBT1, DSPP, EEF1A1, ELANE, EPX, F10, F2, F9, FGA, FGG, FLNA, G6PD, GAPDH, GC, GCA, H2AJ, H2BC18, HBB, HBD, HP, HPX, HRG, HTRA1, IBSP, ITGAM, ITIH4, KLHDC8B, KLK1, KMO, KNG1, KRT1, KRT10, KRT14, KRT16, KRT19, KRT2, KRT4, KRT5, KRT6A, KRT8, KRT9, LCN2, LCP1, LGALS3BP, LMNA, LRG1, LTF, LUM, LYZ, MB, MGAT5, MGP, MMP20, MPO, MYH9, NCF1, NPM1, NUCB2, OGN, OLFML3, OMD, ORM1, ORM2, P4HB, PADI2, PCOLCE, PFN1, PGLYRP1, PIGR, PIP, PKM, POSTN, PPIB, PPIC, PRELP, PRG2, PROC, PRTN3, PSAP, PSCA, RAC2, RDX, RETN, RNASE3, RPAP3, RPS27A, RPS7, S100A11, S100A12, S100A4, S100A6, S100A7, S100A8, S100A9, S100P, SEMA3E, SERPINA1, SERPINA3, SERPINA5, SERPINB1, SERPINB10, SERPINB3, SERPINC1, SERPINF1, SERPINF2, SERPING1, SETD2, SH3BGRL2, SLPI, SMR3A, SMR3B, SOD3, SPP1, STATH, TF, THBS1, TTR, TUBA1B, TUBB4B, TXN, VASP, VIM, VTN, YWHAB, ZC3H4, ZG16B

Column: 12014_2020_9275_MOESM2_ESM.xlsx-Tooth-Gene_Symbol
Caption: Data analyses were performed using Proteome Discoverer **2**  Additional file 2. Raw mass spectrometry data output
Genes (89): ACTB, ACTBL2, AHSG, ALB, ANXA2, ARG1, AZGP1, BGN, BLMH, CASP14, CAT, CD44, CDSN, CHN1, COL11A2, COL1A1, COL1A2, CSTA, DCD, DCN, DSC1, DSC3, DSG1, DSP, DSPP, EEF1A1, F10, F2, F9, FGFR1, FLG2, GAPDH, GGCT, GLRX, GSDMA, HRNR, HSPB1, JUP, KPLCE, KPRP, KRT1, KRT10, KRT14, KRT16, KRT17, KRT2, KRT25, KRT27, KRT3, KRT5, KRT6A, KRT6B, KRT71, KRT72, KRT77, KRT78, KRT80, KRT9, LAMP2, LUM, LYZ, MEPE, OMD, ORM1, ORM2, PCOLCE, PIP, PKP1, POF1B, PRDX1, PRDX2, PROC, PROS1, RPS27A, S100A7, S100A8, S100A9, SDC1, SERPINA3, SERPINB12, SERPINB3, SERPINC1, SERPINF1, SPP1, SYPL1, TGM1, TGM3, TXN, VTN

Column: 12014_2020_9275_MOESM2_ESM.xlsx-Max-Peri-Tiss-Gene_Symbol
Caption: Data analyses were performed using Proteome Discoverer **2**  Additional file 2. Raw mass spectrometry data output
Genes (62): ACTA2, ACTN1, ALB, BGN, CD59, CKM, COL1A1, COL1A2, COL3A1, COL5A1, COL5A3, CRYAB, CYCS, DCN, FBN1, GTF3C4, H1-0, H1-4, H2AJ, H2BC11, H2BC18, HBB, HBD, HP, HPX, HSPB6, KRT1, KRT10, KRT14, KRT2, KRT5, KRT6A, KRT76, KRT9, LUM, MB, MYBPC1, MYH2, MYH6, MYH7, MYL1, MYL10, MYL11, MYL3, ORM1, ORM2, POTEF, PRELP, SERPINA1, SERPINA3, SLC39A2, SLC4A3, SOD1, TF, TNNI2, TNNT1, TNNT3, TPM1, TPM2, TPM3, TTN, UQCRB
